Paper: PMC13527628 (part 1 of 2)
Gene lists read by software from the paper's tables and supplementary files (Rummagene). Names were converted to human gene symbols, whatever the organism studied; row order is not kept.

Column: NIHMS2187884-supplement-2.xlsx-S4_Gene_Overlaps-Genes_overlapping_between_MDD_SCZ_and_BPD_in_the_brain
Genes (17): ITIH1, STAB1, CACNA1C, H4C12, PBRM1, NT5DC2, MAD1L1, UQCC5, GNL3, STIMATE-MUSTN1, MUSTN1, FES, NEK4, GLYCTK, NISCH, STIMATE, CACNB2

Column: NIHMS2187884-supplement-2.xlsx-S4_Gene_Overlaps-Genes_overlapping_between_MDD_SCZ_and_BPD_in_the_blood
Genes (19): NT5DC2, ITIH4, SRPK2, ITIH3, MRM2, BTN3A2, NEK4, BCL11B, ITIH1, PRSS16, STIMATE, STIMATE-MUSTN1, UQCC5, STAB1, DNAH1, CACNA1D, SFMBT1, CACNA1C, TWF2

Column: NIHMS2187884-supplement-2.xlsx-S4_Gene_Overlaps-Genes_overlapping_between_MDD_and_SCZ_in_the_brain
Genes (99): PHF2, NEK4, STIMATE-MUSTN1, ITIH1, RAB27B, RFTN2, CNNM2, ALG12, XRCC3, ARHGAP1, PCDHA11, NT5C2, CACNA1C, HARS2, ZMAT2, GLYCTK, TRIM8, H2AC15, UQCC5, PBRM1, NDUFA2, PCDHA6, BAG5, PCDHA2, PCDHAC1, RERE, NGEF, STIMATE, ZC3H7B, FES, MUSTN1, PITPNM2, MAPT, SLC39A1, RANGAP1, SF3B1, CRELD2, PCDHA9, SLC25A17, STAC3, WDR55, NDFIP2, PPP1R13B, TRMT61A, PLCL2, PCDHA4, DRD2, FAM120AOS, IK, CACNB2, AKT3, RILPL2, HARS1, PCDHAC2, PCDHA1, AMN, IMMP2L, PCDHA10, PCDHA12, SELENOH, GNL3, NISCH, ZFYVE21, MAD1L1, KLC1, RBM26, MLXIP, CTNND1, WBP1L, H2BC15, COA8, NT5DC2, H4C11, NAA11, PCDHA7, OGFOD2, H4C12, H2BC13, PCDHA3, SLC45A1, ZKSCAN4, MFAP3, ARL17B, MED19, METTL15, ABCB9, PCDHA5, H2AC13, PCDHA13, DDB2, H2AC14, H2BC14, IGSF9B, STAB1, PCDHA8, CA8, TTC12, CYP2D7, DND1

Column: NIHMS2187884-supplement-2.xlsx-S4_Gene_Overlaps-Genes_overlapping_between_MDD_and_SCZ_in_the_blood
Genes (122): TSPAN31, RMC1, UQCC5, GTF2H4, PBX2, CSE1L, BAG5, METTL1, TTI1, PPM1M, HSPE1, OPN3, GATAD2B, PRSS16, MSH5, ZNF502, TMEM107, KPNA2, ALDH2, RFTN2, CPSF7, ARHGEF17, PRKAR2A, DDB2, NRDC, RERE, TRIM8, EEF1AKMT3, RELT, SLC25A12, TWF2, NPC1, BPTF, XRCC6, MARCHF9, TCTA, SF3B1, R3HDM2, TMEM216, COMMD8, FMNL2, MICB, DESI1, LONRF2, KLC1, MAP7D1, TSPAN18, IGSF6, MRPL33, TUBB, PPP1R13B, SELENOF, ANKRD44, LRP1, SDHAF2, MUSTN1, TXNDC9, CLP1, TNXB, GDI2, NIPAL1, DYNC1I2, STAB1, GLYCTK, CORIN, MAP3K12, EGFL8, OSBPL1A, ZBTB1, ZNF197, EIF5B, CLIC1, TP53I11, ITIH4, ITIH1, OBI1, SFTA2, CHTOP, PRRC2A, PLCL1, SLC43A3, NEK4, USP4, COPZ1, PPP1CB, NT5DC2, MT1X, HS2ST1, SAMD8, AURKB, CSTPP1, ANKK1, METTL9, ITIH3, COA8, TMEM138, SLC25A17, CHRNB2, SFMBT1, STK24, LYG1, YLPM1, ADARB2, REV1, BAD, MNMIP1, ADAR, ZBTB25, VWCE, WBP1L, VARS2, RASGRP1, TPK1, DNAH1, STIMATE-MUSTN1, ADGRD1, CNNM2, TEF, B4GALNT1, METAP1D, NFXL1, P2RY6

Column: NIHMS2187884-supplement-2.xlsx-S4_Gene_Overlaps-Genes_overlapping_between_MDD_and_BPD_in_the_brain
Genes (34): ITIH1, CACNB2, NEK5, SP4, FES, STIMATE-MUSTN1, GNL3, CACNA1C, NEK7, STAB1, RCOR2, UQCC5, NEK6, FADS1, MARK2, NAA40, FADS2, FEN1, NEK4, MUSTN1, STIMATE, MRPS33, NISCH, CD40, PBRM1, TMEM258, FADS3, SPINDOC, GLYCTK, NEK8, MACROD1, SHANK2, NT5DC2, MYRF

Column: NIHMS2187884-supplement-2.xlsx-S4_Gene_Overlaps-Genes_overlapping_between_MDD_and_BPD_in_the_blood
Genes (45): FADS1, BCL11B, NFIA, COX19, GLYCTK, H2BC6, NEK4, NAA40, BTN2A1, ADAP1, PAX5, FADS2, NT5DC2, MRM2, ITIH4, BTN3A2, NRXN2, STIMATE, MACROD1, CACNA1D, PPM1M, ADAD1, STAB1, MAD1L1, DAGLA, KCNB1, TMEM258, ITIH1, MARK2, H4C4, UQCC5, CACNA1C, SHANK2, DNAH1, PRSS16, FEN1, SFMBT1, H4C3, WDR82, TWF2, H2BC5, MYRF, STIMATE-MUSTN1, SRPK2, ITIH3

Column: NIHMS2187884-supplement-2.xlsx-S4_Gene_Overlaps-Genes_overlapping_between_SCZ_and_BPD_in_the_brain
Genes (30): GLYCTK, CACNB2, NT5DC2, NMB, H4C12, NEK4, ITIH1, ZSCAN2, PBRM1, STIMATE, NISCH, CACNA1C, FURIN, MAD1L1, MSRA, STIMATE-MUSTN1, SPCS1, GNL3, FES, ANKRD11, UQCC5, STAB1, MUSTN1, MRM2, DCLK3, TRANK1, ZNF592, DNAH1, BCL11B, GLT8D1

Column: NIHMS2187884-supplement-2.xlsx-S4_Gene_Overlaps-Genes_overlapping_between_SCZ_and_BPD_in_the_blood
Genes (35): GRIN2A, BTN3A2, ANKRD11, DNAH1, CACNA1D, PRSS16, NT5DC2, STIMATE-MUSTN1, RPL13, EGR2, NMB, STIMATE, HOMER2, MCHR1, BCL11B, TWF2, MSRA, MRM2, SFMBT1, GOLGA6L4, GLT8D1, CACNA1C, UQCC5, GNL3, AKAP13, ITIH1, SRPK2, ZSCAN2, SPG7, ITIH4, STAB1, MAD1L1, NEK4, ITIH3, BTBD1

Column: NIHMS2187884-supplement-2.xlsx-S11_MDD_OPERA_genesonly_blood-Expo1_ID
Genes (517): TSPAN31, HSPA12A, TMEM216, OSBPL1A, OLFM1, MUSTN1, TGM4, OR4X1, SEPTIN3, ADAMTS20, ADK, CHTOP, RALGPS1, ZKSCAN8, CKS2, SPPL3, EGLN3, LRGUK, CDH22, SYT7, SPATA2, STYXL1, MVK, DNAJC6, ASXL1, OXGR1, TRAPPC3, PRKAR2A, ZMYND8, ADARB1, EVX2, BCL11A, POFUT2, GDI2, ISL1, PTPRN2, SRPK2, GFRA3, CBX4, ADARB2, LRRC70, CNOT12, UGGT2, CSTPP1, KIF2A, MTG2, ASCC3, BTN2A2, LEMD2, PAX5, TCTA, SNX11, SLC35D4, LYG1, CLP1, WBP1L, GLYCTK, DDR1, SMYD3, KLHL29, FGFR1, SLC4A1AP, PRDM11, HLA-E, CCDC71, COMMD8, RIMS3, CLIC1, ZBTB46, EXOC4, WDR82, NXPH1, DGKH, KIF1A, HLA-DRA, TRAF3, UQCC2, AGXT, DAXX, TMEM108, PITPNM2, RBM17, NT5DC2, FES, FBXO10, PAX7, PSEN2, FAM168A, AKT3, XRCC3, ARMC1, VARS2, GPR26, NPM1, ADAD1, EIF4E2, ITIH3, OR2B2, STK24, NEK4, SLC75A1, PPP1CB, BTN2A1, MYO18A, CHST15, WDR55, METTL1, NFXL1, PAX6, LARGE2, RMC1, LGI3, RC3H2, MED19, TMEM106B, HLA-DPA1, METAP1D, KLC1, EP300, DAGLA, LOXL4, RELT, MT3, GNAO1, ABCB9, TNXB, KIFC1, MAP7D1, DGKG, ELAVL4, MSANTD1, BCL11B, HS2ST1, TMCO6, TSBP1, VPS33B, DNALI1, SETD1B, EEF1AKMT3, NFIA, USP4, H6PD, SRRM3, SGCD, MDC1, ALG5, GRIK3, NLGN1, KCTD10, BRD1, CNNM2, NCOR2, ARHGEF25, RUNX1T1, MB21D2, YLPM1, KCNG2, GRIA1, CRY2, ZFHX3, ARIH2, TTYH3, PLXNB1, CDH6, POR, FBH1, IMPACT, RAB27B, HIP1, SPRY2, CYP27B1, DZIP1, PSORS1C1, PFKFB4, NTRK3, STAU1, TBKBP1, ITIH1, FMNL2, SAMD3, RAPGEF4, PLPP5, MAB21L4, GPX6, BTN3A2, DDAH2, LRP4, ANKRD44, HIVEP2, DHODH, SLC2A13, TCF19, WDR46, TMPRSS5, CHRNB2, PRR16, RERE, GFRA2, JPH3, STAB1, H4C4, CTTNBP2, MON1A, GLTP, SCAMP1, BAG4, AGBL2, MACROD1, STARD6, SLIT1, MPPED2, ZNF197, RAB3B, SLC25A12, OBI1, CTNNA1, MARS2, VAV2, RHOF, SAXO4, BAD, DCDC1, ADAR, KDM2B, CACNA1C, ZNF660, KIAA1549L, TPM3, KLF7, H2BC15, LONRF2, SHTN1, ZBTB6, H4C11, IQCF5, EIF5B, HSD17B8, CD14, RCOR2, DUSP29, ITPR3, NOTCH4, NIPAL1, DROSHA, ARHGEF17, AMFR, AREL1, CTDSP2, CREB3L1, IST1, ZNF502, TMEM138, SPATA16, SLC15A5, ABCG8, METTL9, DDB2, OPN3, CTNND1, POU5F1, FAM120A, MNMIP1, PHF20L1, MLN, C2, FBXO21, NEU1, SIM1, CHST2, QRICH1, CPSF7, MICA, ZNF853, ZNF501, TTC12, MGAT4A, AFF3, SDK1, TMEM107, IGSF6, COA8, SCRN3, GATAD2B, PRRT1, SDHAF2, PDP1, MRM2, LRP1, B3GAT1, ZNF445, TEF, GPR155, PARP1, DRD2, AMZ1, RPS18, COL20A1, GRIK2, OTOA, ITIH4, UQCC5, SPTB, ESR2, R3HDM2, MLLT10, APBB3, KCNB1, TFAP2B, RBM26, AURKB, PRDM13, H4C3, SHOX2, CAMKV, GABRB2, VAX1, NR4A2, SEMA6D, VSTM2L, SAMD5, AIF1, PPM1M, XYLT1, FLOT1, SLC45A1, MARCHF9, ETV5, STPG2, LPIN3, OGA, OPCML, ZNF536, BAG6, DDHD2, SLC35B4, ELP4, DNAH11, CHD3, GRM4, ZNF516, QTMAN, CFHR5, INPP4A, SELENOF, SLC66A2, NREP, ANKRD7, FSHB, SHANK2, AQP8, RNF114, SF3B1, SORCS3, NCR3LG1, MAP3K12, MT1G, ATP13A5, SOX6, ESR1, RAB3IL1, CACNA1D, ATP5MC2, ATP23, SEC23A, PLA2G1B, TP53I11, CALN1, MTFR1, USP45, IP6K2, KDM3B, EHMT2, PLCL1, MAD1L1, COL11A2, RPS6KA5, SLC44A4, SLC35C1, TRIM37, SLC7A5, MAML3, NFAM1, H2BC5, DYNC1I2, MBNL2, RFTN2, FRAT1, EMILIN3, PPP6C, ACP2, PTH2R, MYT1, EPHA10, MTHFD1, LRMDA, PHF2, ZSCAN12, BSN, CRACDL, MARK2, PTCH1, ALDH2, VWCE, TTC39C, FAM120AOS, HSPE1, RILPL1, FOXP2, RCN1, EGFL8, ARID1B, HYAL1, PLAAT1, STRBP, LDB2, NOL4L, KDELR2, HDAC3, TTI1, PML, ZNF311, NSD3, AVIL, FGF8, PACSIN3, VPS52, TPK1, DNAJB9, GAPVD1, ACO1, ZNF638, HSPB1, REV1, MIER1, TRABD, UGP2, CCHCR1, CROCC2, TRIM27, MICB, HCN1, IHO1, LSM8, PRSS16, TRIM8, NRXN2, RASGRP1, ITGB6, DSN1, ACTR1A, MRPL33, TSHZ2, TXNDC9, DNAH1, WDR37, SLC39A1, EGR1, TUBB, HS6ST3, SHISA6, TWF2, H2AC14, PPP1R18, C20orf204, TOP1, ANKK1, ZBTB7A, RABEPK, CABYR, TBCA, PIPOX, GLB1L2, HSPA9, RGS12, PAIP2B, ST8SIA1, ABI3, SPATA19, CORIN, RPRM, ZKSCAN7, STEAP1B, SUSD1, KPNA2, PROX1, FANCC, SYNE2, LHX2, COPZ1, PBX2, LIN28B, B4GALNT1, NAA38, TOMM5, ADGRD1, GNA12, KCNN3, P2RY6, OSBP2, RLBP1, AMN, TSPAN5, CRELD2, WIPF3, UGT8, CRTAC1, STIMATE, MT1X, DNAI4, SNX29, NRDC, BPTF, PRRC2A, CNOT4, H2BC6, SERPING1, SBNO1

Column: NIHMS2187884-supplement-2.xlsx-S11_MDD_OPERA_genesonly_blood-Expo2_ID
Genes (170): SRRM3, MT1G, NFXL1, FMNL2, ZNF316, METAP1D, RELT, TWF2, DYNC1I2, MED19, WDR46, ITIH4, CCHCR1, UQCC5, SYT7, KPNA2, RERE, RMC1, REV1, HIP1, SCAI, SLC45A1, BTN2A1, FANCC, DDHD2, CLIC1, NOTCH4, ARAP3, IHO1, SLC44A4, RFTN2, P2RY6, MTHFD1, SYNE2, CHRNB2, OBI1, R3HDM2, SLC25A12, BAG6, ZKSCAN7, RASGRP1, CTNNBL1, NT5C2, ZBTB1, SLC25A17, STIMATE, PACSIN3, SPRY2, MACROD1, SAXO4, AVIL, STYXL1, FBH1, HLA-DRA, MICB, SLC39A1, DDR1, HLA-E, TXNDC9, SETD1B, CCDC71, TSBP1, ZNF502, EIF5B, LSM8, CD14, MICA, STK24, KIFC1, ADAR, KDM3B, AFF3, CREB3L1, CTNND1, CUTA, PRDM11, UGT8, MDC1, WDR82, ASCC3, POFUT2, ITIH1, DNAH1, SDHAF2, MUSTN1, TNXB, PRKAR2A, TTYH3, QRICH1, ZBTB25, CDH6, HSD17B8, PBX2, MRPL33, BSN, SELENOF, DAGLA, COL11A2, ACP2, DGKG, STAB1, TGM4, TTC39C, ZSCAN12, PRRT1, NSD3, ADARB2, TTC12, CNNM2, DDB2, MAP7D1, PPP1R18, USP4, RPS18, MARS2, VARS2, METTL9, ANKK1, NXPH1, PLXNB1, OTOA, OPN3, HDAC3, COA8, RPRM, ANKRD44, ARHGEF17, SRPK2, TEF, TMEM106B, PRRC2A, COPZ1, CYP27B1, DDAH2, LONRF2, HLA-DPA1, PFKFB4, FLOT1, AIF1, CSTPP1, VPS52, NAA40, AREL1, VWCE, LEMD2, ATP5MC2, NT5DC2, BAG4, EHMT2, TMEM216, TRAPPC3, BTN3A2, KLC1, PLCL1, POU5F1, MAP3K12, STAU1, PPP6C, PTCH1, PRG2, NRDC, XRCC3, NEU1, ACTR1A, MAD1L1, GATAD2B, CNGA1, WDR55, TPK1, ZNF501

Column: NIHMS2187884-supplement-2.xlsx-S11_MDD_OPERA_genesonly_blood-Expo3_ID
Genes (40): HLA-E, WDR82, TWF2, SLC39A1, STIMATE, MAP7D1, SLC25A12, RHOF, PLCL1, ITIH4, SAXO4, NT5C2, BTN2A1, COA8, STYXL1, DDR1, BTN3A2, NRDC, AFF3, MARS2, ZBTB25, RELT, ADARB2, BAG6, NT5DC2, AIF1, FLOT1, KLC1, CNGA1, QRICH1, SDHAF2, TXNDC9, NFXL1, ZNF502, R3HDM2, SELENOF, UQCC5, TMEM216, TPK1, XRCC3

Column: NIHMS2187884-supplement-2.xlsx-S11_MDD_OPERA_genesonly_blood-Expo4_ID
Genes (7): WDR82, UQCC5, AFF3, COA8, HLA-E, RELT, TPK1

Column: NIHMS2187884-supplement-2.xlsx-S12_MDD_OPERA_genesonly_brain-Expo1_ID
Genes (387): MICB, SALL1, PTPRN2, GRIK2, SRRM3, BRD3OS, SEMA3F, MKRN1, PMFBP1, MARK2, SRARP, TRIM39, ADAMTS20, ZNF638, SNX29, CCDC134, PBRM1, SGCD, NDST3, COP1, PRDM13, TSPAN31, FREY1, TLR4, ZKSCAN7, FOLH1, NEGR1, GIGYF2, CRB1, SFXN2, FGF18, ZNF501, LRGUK, SLC45A1, HARS2, ZHX3, VARS2, MYRF, DIMT1, CROCC2, MAP2, MCHR2, EFNA5, ETV1, MDGA1, COL11A2, PTGER3, OR9I1, LIN28B, RLBP1, LARGE2, ANP32B, EMCN, PIAS4, IGSF9B, RCN1, CHST15, TENM2, MRPL48, PLEKHB1, STYXL1, SLC35C1, PITPNM2, POFUT1, SCAMP1, ATP23, METTL15, IP6K2, MFAP3, FBXO33, OLFM1, STAU1, PCDHA8, LRFN5, ARHGEF17, KCNT2, TMEM216, SLC12A5, PPP6C, CTNND1, PCDHA2, TRMT61A, SUPT20H, PSEN2, TRIM27, RNF34, CTTNBP2, GABBR1, FADS3, MADD, POFUT2, RAB27B, PIP4P2, PCDHAC1, RABGAP1, RC3H2, GRM8, GPR27, TMEM106B, AREL1, MMAB, WDR6, IP6K1, CTDSP2, PCDHA3, RHOF, NLGN1, MDH2, BTN1A1, CFH, CKS2, AMZ1, CDK4, FGFR1, CNNM2, DRD2, ARHGAP19, MAB21L4, STRBP, AVIL, TSFM, ARL14EP, METTL9, FRAT1, CDH22, PCDHA7, BRD1, ZC3H7B, ZNF502, TBCA, RBM26, POLR1H, SORBS3, HHLA2, TYR, ESR2, ZNF197, CDH7, SELENOF, ASCC3, RBMS2, LRRC70, FBXL4, LSM1, ADK, NR4A2, CSTPP1, OSBP2, CSE1L, PLXNB1, NRDC, GLYCTK, MLLT10, FARP1, KDM2B, ADAR, GNAT1, RANBP17, PAX5, TMEM120A, MAPT, IK, ALG5, RALGPS1, GOLGA1, CTC1, DYNC1I2, RSPO1, ZNF660, LRRC53, SLC39A1, PAX6, PTPMT1, SEPTIN3, FBH1, LOXL4, WBP1L, FMNL2, INSYN1, ANKRD7, ABCB9, SLC9A8, ADGRA1, CDK2AP1, FLOT1, DIAPH3, THAP5, TRIM8, NDFIP2, SP4, USP45, TKFC, ZMAT2, CYP7B1, NAA40, NGEF, TTC12, SLC25A17, CUTA, DNAJC24, OGFOD2, ZNF852, PCDH9, STAB1, OR4X1, F2, SF3B1, STPG2, SPATA2, SP6, RPS6KL1, SCAI, ARB2A, RIMS3, NAA38, H4C12, CABYR, B4GALNT4, PHF2, YLPM1, AMFR, DDR1, ELAVL2, SETD1B, CDH13, ENTREP2, STAM2, IST1, LINGO2, ZFYVE21, MAD1L1, MACROD1, GPR155, TP53I11, RILPL2, GABRB1, GPC6, AMN, LHX9, PSORS1C1, RERE, TUBGCP6, ITIH1, MLXIP, OPA1, MST1, ADCY2, ARID5B, BAG5, FOXP1, AKT3, CCSER1, ZKSCAN4, DNAJB9, ITPR3, EPHA7, HLA-B, CNTN5, NT5DC2, MRPS33, SPINDOC, PPP3CC, DDHD2, BPTF, POLR1E, PLCL2, UBE3B, CAAP1, EIF4E3, ASIC2, STK24, KLF7, CRELD2, RMC1, SMYD3, FAM120AOS, RANGAP1, DYSF, GPX1, LHFPL2, RCOR2, PFKFB4, SPPL3, DDB2, CHST2, ZNF516, SLC38A3, SDHAF2, KLHL29, NISCH, DENND1B, TPK1, ZDHHC21, XRCC3, RNF123, MPPED2, NTRK3, SARDH, KLHDC8B, PROX2, CLEC18C, CDH9, SOX6, PCBP4, METTL14, WDR55, CACNA1C, LMO3, OR4C3, RASGRP1, PCLO, ZCCHC2, BTN3A2, PPP1R13B, DCDC1, LTBP2, DLST, TMEM258, DAGLA, CYB5R3, CELF4, CA8, STK31, OSBPL1A, B4GALNT1, ZNF408, RFTN2, ARHGAP1, SLC25A12, FES, ZNF236, SIM1, PLPP5, HYAL1, SUDS3, FADS1, KCTD16, ABCF1, GNA12, NXPH1, ARL17B, ALG12, PRKAR2A, INHBE, TOPAZ1, CRTAC1, CREB3L1, STMND1, RAPGEF4, SLC7A5, TRIM26, NT5C2, H2BC15, ASXL3, WBP2NL, BSN, USP4, FBXO10, CD40, AUTS2, WWP2, KPNA2, TOX, MYO18A, ASXL1, POR, LNPK, NEK4, NAA11, KNDC1, TRIM15, NPEPPS, NPC1, SNORC, OR4S1, TRAF3, SHANK2, H6PD, DDX27, HTT, RELT, ZNF445, IMMP2L, H4C11, ESRRG, CLIC1, MED19

Column: NIHMS2187884-supplement-2.xlsx-S12_MDD_OPERA_genesonly_brain-Expo2_ID
Genes (164): ZNF445, POLR1E, IP6K1, CNTN5, GAPVD1, KPNA2, PSEN2, NPC1, OSBPL1A, CA8, METTL15, NT5C2, RPS6KL1, MLLT10, ARHGAP1, RANGAP1, ZNF502, ZKSCAN4, RMC1, CSTPP1, NXPH1, RAB27B, CYP2D7, KPNB1, POFUT2, SCAMP1, CAAP1, ITPR3, CRELD2, ZCCHC2, STAU1, ITIH1, CHST15, CD40, SUPT20H, CTTNBP2, XRCC3, SLC7A5, ZC3H7B, CDH13, NISCH, B4GALNT4, ADGRA1, AVIL, DYNC1I2, WDR55, PMFBP1, SNORC, CRB1, SORBS3, TSPAN31, SRARP, ANKRD7, PBRM1, NFXL1, STMND1, MYRF, CYP7B1, NAA11, SETD1B, TMEM216, ZNF660, MRPL10, RFTN2, AMZ1, RHOF, PRKAR2A, CSE1L, SLC25A12, LIN28B, PPP3CC, SELENOO, WWP2, KNDC1, CLEC18C, TUBGCP6, CDK4, SF3B1, PSORS1C1, SP4, AREL1, RAPGEF4, BRD3OS, PITPNM2, LRGUK, FBXO10, PPP6C, RC3H2, PPM1M, RLBP1, TMA7, CKS2, TOX, NEK4, GIGYF2, H6PD, HARS2, AKT3, RERE, PIAS4, ZMAT2, FADS3, FES, SEMA3F, LSM1, ALG12, STYXL1, STK24, MAPT, ADAR, ZKSCAN7, MDH2, SLC38A3, BPTF, GABRB1, MST1, TREX1, SPATA2, ALG5, SDHAF2, ADK, MMAB, RBM26, STPG2, TMEM106B, PCLO, ARL14EP, ZNF408, EIF4E3, DNAJC24, MYO18A, PLPP5, OLFM1, OPA1, LOXL4, CNNM2, ATP23, PLEKHB1, KLHL29, RILPL2, FLOT1, CTNND1, IMMP2L, RNF123, BAG5, TRMT61A, SCRN2, TSFM, POR, ZNF501, CDK2AP1, DENND1B, RANBP17, MRPS33, CABYR, NT5DC2, MKRN1, TBKBP1, GNAT1, ZNF638, CHMP3, DNALI1, YLPM1, FADS1

Column: NIHMS2187884-supplement-2.xlsx-S12_MDD_OPERA_genesonly_brain-Expo3_ID
Genes (43): NT5DC2, SORBS3, GABRB1, MYRF, TSFM, ZNF501, PBRM1, SEMA3F, TSPAN31, STYXL1, OSBPL1A, PPP3CC, MDH2, NEK4, DNALI1, GIGYF2, MRPL10, SELENOO, FADS1, AMZ1, SF3B1, ALG5, FBXO10, SLC25A12, CABYR, RMC1, STAU1, RBM26, ADK, H6PD, DDHD2, SDHAF2, TUBGCP6, DENND1B, RLBP1, RAB27B, ATP23, NPC1, PLEKHB1, HARS2, TMEM216, CDH13, SNORC

Column: NIHMS2187884-supplement-2.xlsx-S12_MDD_OPERA_genesonly_brain-Expo4_ID
Genes (6): PLEKHB1, H6PD, CDH13, SNORC, RLBP1, RMC1

Column: NIHMS2187884-supplement-2.xlsx-S13_MD_significant_genes-Genes_with_at_least_one_mapped_probe_significantly_associated_with_depression_-_blood
Genes (692): SYT7, GPANK1, ZBTB46, STYXL1, SLC75A1, ZNF536, RUNX1T1, RERE, TRIM8, VAV2, ZNF35, KLF7, HLA-DPA1, MAD1L1, CTNND1, FMNL2, RALGPS1, PHF20L1, CACNB4, DCBLD1, DRD2, IP6K1, PACSIN3, TNXB, KCNN3, ITPR3, SLC4A1AP, SAMD3, ZKSCAN7, DXO, RABEPK, MTRFR, OR2W1, WHR1, GPR26, RMC1, ELP4, RLBP1, ESR2, QTMAN, TOMM5, SHISA6, GMPPB, DNAJB9, PLCG1, FADS1, RCN1, SLC66A2, INPP4A, HOXB6, TPK1, LRP4, MPHOSPH9, VAMP2, CROCC2, FGFR1, NFIA, MDH1, NPC1, SEMA6D, TRAPPC3, RSPH14, H4C3, H2BC13, STK24, MICA, TSBP1, PLA2G1B, PRKAR2A, KIAA1549L, NAA38, FES, ITIH4, TMCO6, TARBP2, NRXN2, CHRNA4, ZNF445, PCDHA11, KCNG2, UGP2, LRRC70, ETV5, IHO1, EGR1, HYAL1, GTSF1, RSRC1, OTOA, PCDHA10, FOXP2, PRSS16, SCAMP1, AP3M1, TMEM258, P2RY6, ZNF853, SIM1, TTC39C, H2AC14, APBB3, MAB21L4, AMN, DGKG, TRAPPC3L, BAG4, COL20A1, PSEN2, DCDC1, PITPNM2, MTFR1, BAG5, ZNF316, XYLT1, TMA7, TMEM216, HNRNPA1, PTPRN2, CORIN, ASCC3, ABHD14A-ACY1, PPP1R13B, FLOT1, C20orf204, DHODH, SBNO1, MON1A, RC3H2, SRPK2, SFTA2, RASGRP1, H4C11, DDAH2, PER1, QRICH1, HLA-DPB1, BTN2A2, MPPED2, HLA-DRA, MBNL2, DUSP13B, OSBP2, MLN, PHF2, SLC7A5, FBXO21, HIVEP2, CDH6, CCDC71, PTH2R, TTI1, CHST15, FEN1, SDK1, MTHFD1, OLFM1, ASXL1, RAPGEF4, CHMP3, CDK2AP1, SEC16B, MT1X, PAIP2B, KLHL29, PCDHA9, SLC2A13, UBE3B, ZSCAN12, SAMD10, PRDM11, PPM1M, ADK, ACP2, GRIA1, PDP1, STPG2, AFF3, ZNF638, B4GALNT1, TGM4, EP300, DALRD3, MGAT4A, SCRN3, GFRA3, TCF19, XRCC3, SFMBT1, SAMD5, DNAJC6, GNAZ, AGBL2, DSN1, GRK4, DYNC1I2, UQCC5, DGKH, CSNK2B, MATR3, GAPVD1, SERPING1, SLC4A10, RAB3B, PACRG, SEPTIN3, PTCH1, STARD6, GFRA2, FSHB, CRTAC1, NFXL1, METTL1, KPNA2, RPRM, GON4L, HOXB3, NSD3, DDHD2, HSPB1, YLPM1, TEF, LARGE2, ZNF501, TBCA, VSTM2L, TRIM27, LMO3, PCDHA12, TMX2, WDR55, CBX4, HS2ST1, CAMKV, CREB3L1, ARAP3, DZIP1, NIPAL1, SNX11, MUSTN1, VWA7, SLC44A4, PARP1, ADAP1, IST1, RBKS, RHOF, CHD3, TTC12, B3GAT1, TRABD, SORCS3, AGXT, USP45, EMX2, OPCML, OGA, DESI1, MT3, H4C4, METAP1D, HSPA9, KCNK18, RNF103-CHMP3, EGFL8, ITIH1, DAGLA, RBM26, H2BC6, IGSF6, PPP6C, RELT, AIF1, HDAC3, DNAJC24, UBA5, OBI1, GLYCTK, TUBB, GLB1L2, COPZ1, NCR3LG1, NT5DC2, HIP1, CABYR, ABCG8, NT5C2, DDR1, ABHD14B, R3HDM2, RAB3IL1, ZBTB25, NEK4, GNAO1, RIMS3, SPDYA, PLAAT1, POR, OXGR1, APOM, KIFC1, EMILIN3, TFAP2B, PCDHA5, SOX6, MVK, RILPL1, GRM5, PROX1, GNA12, LRGUK, TMEM108, PCDHA1, ZFHX3, COL11A2, CLP1, GPX6, IP6K2, PAX5, RHOA, DDB2, TP53I11, LONRF2, SYT11, PBX2, GRIK3, IQCF5, EIF5B, PCDHAC1, NRDC, MB21D2, ZKSCAN8, FBXO10, NDUFAF3, LRMDA, PAX6, FEZF1, AMT, COA8, NTRK3, CCNC, OR12D3, KCTD10, LPIN3, OR4X1, DENND1B, AREL1, REV1, GRIK2, CUTA, AURKB, MACROD1, ISL1, CLIC1, BAG6, PRRT1, ITIH3, TSFM, WIPF3, FAM168A, ACAD11, TMPRSS5, ACY1, TSPAN5, ELAVL4, ADARB1, CSTPP1, SHANK2, AVIL, PCDHA13, PCDHA3, RBM6, GRM4, RCOR2, SLC35C1, SLIT1, TXNDC9, OR5V1, ANKRD7, MT1G, MAP3K12, HLA-DMA, TSPAN31, LHX2, UQCC2, ABI3, MLLT10, LRP1, TWF2, COPZ2, ZBTB6, OR2B2, DNALI1, EHMT2, LOXL4, SHTN1, LIN28B, CYP27B1, BTN3A2, ANKK1, CTTNBP2, PCDHA7, AMFR, CCHCR1, MYRF, STAU1, KCNB1, PTPMT1, RFTN2, ARHGEF17, VPS33B, RGS12, TMEM107, UGT8, KLHL14, SPPL3, ARIH2, WBP1L, SGCD, CACNA1C, MGST1, TBKBP1, PCDHA6, CALN1, TREX1, PLXNB1, RAB27B, KIF2A, CFHR5, ACO1, SCAI, AGPAT1, JPH3, ZNF660, SELENOH, CACNA1D, SF3B1, SCAND3, TPM3, WDR37, MRPL33, MED19, NLGN1, GTF2H4, VARS2, NOL4L, ACTR1A, LSM8, NAA40, PRPF6, ATP5MC2, ADARB2, KRABD1, HLA-E, TRIM37, AQP8, CKS2, BSN, SPATA19, MARS2, IMPACT, ZFHX4, TCTA, NDFIP2, BCL11B, FAM120AOS, ATP13A5, MSANTD1, ZKSCAN2, CALHM4, BRD1, ZNF502, HSPE1, SRRM3, C2, PSORS1C2, NDUFS3, NFAM1, KDM2B, OSBPL1A, SLC35D4, ST8SIA1, KDM3B, DUSP29, SUSD1, WDPCP, SLC15A5, HOXB5, MDH2, ZNF197, AMZ1, RPS18, CNOT4, WDR82, SLC43A3, ARID1B, LEMD2, OPN3, PML, WDR46, CRACDL, FADS2, ESR1, ANKRD44, SNX29, ABCB9, STIMATE-MUSTN1, ARHGAP15, RNF5, LDB2, VWCE, GABRB2, ZNF311, LOXL1, EGLN3, ZBTB7A, SPATA2, CADPS2, SYNE2, MUCL3, RNF114, MRM2, GLTP, KIF1A, LYG1, PHF1, PRRC2A, SLC35B4, PAX7, DAXX, ADAD1, NPM1, SETD1B, PRR16, CRY2, ALG5, MDC1, ADAMTS20, STRBP, PCDHAC2, H2BC15, H2AC13, PCDHB3, XRCC6, MARCHF9, SLC45A1, HSPA12A, CD14, BCL11A, CELF1, CSE1L, SKIDA1, RBM5, PLPP5, ARHGEF25, SNIP1, SYNGAP1, FAM120A, COMMD8, H2BC5, CBX5, NEU1, SLC39A1, VPS52, STAB1, ALDH2, COX19, FBH1, MARK2, TRAF3, CACNG2, POU5F1, FLRT1, HCN1, LETM2, EPHA10, MIER1, PIPOX, TSHZ2, EVX2, ATP23, MTG2, PRKN, EIF4E2, USP4, ZNF821, NCOR2, TTYH3, GDI2, TSPAN18, DNAH1, MAML3, PLEKHA7, POFUT2, MYT1, PRDM13, FBLN7, MYO18A, PPP1R18, NR4A2, MSH5, ZMYND8, SEC23A, STEAP1B, PSORS1C1, MST1R, NOTCH4, BTBD18, SHOX2, SDHAF2, TMEM106B, ITGB6, STIMATE, ATF6B, MYO1H, ZBTB1, HSD17B8, CHST2, PPP1CB, ADAR, SPRY2, H2BC14, BTN2A1, TOP1, ZNF516, CTDSP2, GATAD2B, SPATA16, KLC1, PRG2, LGI3, CTNNA1, EXOC4, FARP1, SAMD8, CDH22, NREP, PCDHA2, NXPH1, CNOT12, EEF1AKMT3, SMYD3, CHTOP, PCDHA4, BAD, ADGRD1, AKT3, ZNF12, FGF8, DROSHA, BHLHE22, CTNNBL1, VAX1, BPTF, SELENOF, ETNK1, KDELR2, CNNM2, SLC25A12, SIL1, PLCL1, TMEM138, CACNB2, SPTB, PFKFB4, RPS6KA5, RBM17, GPR155, CRELD2, CDH13, PCDHA8, EVA1B, DNAH11, DNAI4, MAP7D1, ARMC1, H6PD, CHRNB2, MICB, ANGPTL2, OR11A1, UGGT2, CNGA1, HS6ST3, METTL9, SLC25A17, CHML, FANCC, FRAT1, SAXO4, CPSF7, MNMIP1, NOP14
